Paper: PMC10995187
Gene lists read by software from the paper's tables and supplementary files (Rummagene). Names were converted to human gene symbols, whatever the organism studied; row order is not kept.

Column: 42003_2024_6003_MOESM2_ESM.docx-1-Gene
Genes (6): ACTB, AR, CCL25, EPHB3, FGFR4, MERTK
